Paper: PMC2769262
Source: Rummagene, which extracts columns of genes from supplementary tables. Genes are given as human symbols even where the study used another organism, and not in the table's order.

Column: v1.xml-Table_I-Unnamed_0
Genes (10): HGF, IL11, IL1B, IL6, LIF, MMP2, MMP9, OSM, TIMP1, VEGFA
